Paper: PMC5810582
Source: Rummagene, which extracts columns of genes from supplementary tables. Genes are given as human symbols even where the study used another organism, and not in the table's order.

Column: v1.xml-Table_1-Gene
Genes (9): CTLA4, FCGR2A, FCN2, IL10, IL1RN, MBL2, TGFB1, TLR2, TNF
